Paper: PMC10715658
Gene lists read by software from the paper's tables and supplementary files (Rummagene). Names were converted to human gene symbols, whatever the organism studied; row order is not kept.

Column: pntd.0011796.s003.xlsx-S3_Table-Target_Gene
Caption: **S3 Table**  Candidate gene haplotypes associated with CAA worm burden(p<0.05).(XLSX)  Click here for additional data file
Genes (20): IL1A, MYO18A, IL21, TGFB1, IL4, RNASE3, IL6R, COLEC11, IL17RA, IL13, IL17B, IL12B, FCN2, IL10, STAT6, IL17A, CTLA4, IL6, IL25, IL1B

Column: pntd.0011796.s002.xlsx-S2_Table-Gene
Caption: **S2 Table**  Full results of Candidate gene SNPs association with CAA worm burden.(XLSX)  Click here for additional data file
Genes (25): STAT6, IL13, IL17F, IL4, IL6, IL1B, FCN2, IL25, IL21, CTLA4, IL17A, IL1A, IL17B, IL6R, IFNG, IL10, TGFB1, IL5, COLEC11, MYO18A, IL23A, ABO, RNASE3, IL17RA, IL12B

Column: pntd.0011796.s004.xlsx-S4_Table-Target_Gene; pntd.0011796.s004.xlsx-S4_Table-Gene; pntd.0011796.s004.xlsx-S4_Table-Unnamed_35
Caption: **S4 Table**  Candidate gene haplotypes (p<0.05) containing SNPs (p<0.05) associated with CAA worm burden.(XLSX)  Click here for additional data file
Genes (10): IL17RA, IL1B, IL12B, TGFB1, IL13, IL6, IL6R, IL17B, IL10, IL4

Column: pntd.0011796.s006.xlsx-S6_Table-SYMBOL
Caption: in literature used for this comparison were previously compiled [12] and are shown in **S6 Table**  Candidate gene SNP identified in literature for association with worm burden and annotated with variant effect predictor.(XLSX)  Click here for additional data file
Genes (13): COLEC11, IL19, IFNG, IL10, IL4, RAD50, FCN2, NAB2, CTLA4, IL13, STAT6, ABO, RNASE3
